Paper: PMC10746608 (part 1 of 37)
Source: Rummagene, which extracts columns of genes from supplementary tables. Genes are given as human symbols even where the study used another organism, and not in the table's order.

Column: 427_2023_709_MOESM5_ESM.xlsx-SOX2_partners-SOX2_known_protein_partners_according_to_BioGrid
Caption: out about potential interactions between these five core candidates together with the list of **5**  Supplemental data file 5. Functional partners of TFs KLF4, MITF, NR3C1, NR3C2, and SOX2 among the TFs selected in domesticated mammals and the TFs regulating genes selected in domesticated mammals. (XLSX 49 kb)
Genes (1332): A1BG, A2M, A2ML1, ABCC2, ABCD3, ABCE1, ABLIM3, ACAT1, ACAT2, ACER1, ACSL3, ACTBL2, ACTL6A, ACTN4, ACTR10, ACTR1A, ACTR3, ADAR, ADH7, ADNP, AGO1, AGO2, AGT, AHCY, AHCYL1, AHDC1, AHSG, AIFM1, AIMP1, AKAP11, AKAP8L, AKR1A1, AKR1B10, AKT1, ALDH2, ALDH9A1, ALOX12B, ALX4, ALYREF, AMOTL2, ANAPC1, ANAPC2, ANAPC4, ANAPC5, ANAPC7, ANKHD1, ANKRD17, ANKRD26, ANP32A, ANP32B, ANP32E, ANXA1, ANXA2, ANXA4, ANXA5, ANXA7, ANXA8, ANXA9, AP2M1, APOA1, APOA4, ARF3, ARF4, ARHGAP1, ARHGAP21, ARHGAP26, ARHGDIA, ARHGEF40, ARID1A, ARID1B, ARID2, ARID3A, ARID3B, ARID4B, ARID5B, ARMC8, ARNT, ARPC1A, ARPC2, ARPC4, ARPC5, ARPC5L, ARPIN, ASCC3, ASH2L, ASPH, ASPRV1, ATAD3A, ATAD3B, ATAD5, ATF4, ATF6, ATP5F1A, ATP5F1B, ATP5F1C, ATP5MK, ATP6V1A, ATP6V1B1, ATP6V1B2, ATP6V1E1, ATP6V1H, ATXN1, ATXN1L, ATXN2L, ATXN3, AZGP1, BACH1, BAG2, BAG3, BAG5, BANF1, BAZ1B, BAZ2B, BCAS2, BCDIN3D, BCL7A, BCL7B, BCL7C, BCL9, BCL9L, BCLAF1, BCOR, BDH1, BLVRB, BMI1, BOD1L1, BPTF, BRD7, BRD8, BRIX1, BRMS1L, BRSK1, BTNL2, C1QBP, C1orf50, C2CD3, C3, C4A, C5, CALR, CAND1, CANX, CAP1, CAPG, CAPN1, CAPN2, CAPRIN1, CAPZA1, CAPZB, CASP8, CAT, CBR1, CBX2, CBX4, CCAR2, CCDC170, CCDC85B, CCDC9B, CCN1, CCN2, CCNK, CCNT1, CCS, CCT2, CCT3, CCT4, CCT5, CCT6A, CCT7, CCT8, CD58, CD59, CDC23, CDC26, CDC42BPA, CDC73, CDK1, CDK11A, CDK12, CDK4, CDX1, CEBPB, CEBPD, CELSR1, CEP170, CEPT1, CFB, CFL1, CHAF1B, CHD3, CHD4, CHD6, CHD7, CHD8, CHD9, CHLSN, CHMP4A, CHMP4B, CHPF, CHRNB2, CHTOP, CIC, CIT, CKAP2, CKAP2L, CKAP4, CKAP5, CKB, CKMT1A, CLIC1, CLOCK, CLU, CMPK1, CMSS1, CNOT1, CNOT3, CNP, CNTLN, COL11A1, COL13A1, COL6A1, COL6A3, COL8A1, COMP, COP1, COPA, COPE, COPS3, COPS7A, CORO1B, CP, CPLANE1, CPSF4, CRABP2, CRYAB, CSNK1A1, CSNK2A2, CTBP1, CTBP2, CTCF, CTNNB1, CTNND1, CTR9, CTTN, CUL4A, CUL4B, CUL7, CUL9, CUX1, CWC25, CYB5A, CYTH1, DACH1, DAP3, DARS1, DBN1, DCAF1, DCAF5, DCAF7, DCTN2, DDAH2, DDB1, DDOST, DDX1, DDX17, DDX18, DDX21, DDX24, DDX27, DDX28, DDX39A, DDX3X, DDX41, DDX5, DDX50, DDX52, DDX56, DET1, DGCR8, DHX15, DHX30, DHX57, DHX9, DIMT1, DLG5, DLST, DMAP1, DMKN, DNAJA1, DNAJA2, DNAJB6, DNAJC13, DNAJC16, DNAJC9, DNM1L, DNTTIP1, DOCK7, DPF1, DPF2, DPM1, DSC2, DSC3, DSG3, DSP, DUSP14, EBNA1BP2, ECM1, EEF1B2, EEF1G, EEF2, EFCAB7, EFHD2, EGFR, EHD4, EHMT1, EHMT2, EIF2AK2, EIF2B4, EIF3F, EIF3L, EIF4A1, EIF4A3, EIF4E1B, EIF4G3, EIF5B, EIF6, ELF2, ELOA, ELOVL1, EMD, EMG1, EML2, ENDOD1, ENO1, ENOX2, ENPP4, EP300, EP400, EPHA7, EPM2AIP1, EPRS1, EPS8, EPS8L1, ERAL1, ESYT2, ETV3, ETV6, EVPL, EWSR1, EXD2, EXOSC10, EXOSC5, EXOSC6, EXOSC7, EXOSC9, EZR, FABP5, FADS2, FAHD2A, FAM120A, FARSA, FASTK, FBL, FBRS, FEN1, FERMT2, FGA, FGB, FGG, FKBP4, FLAD1, FLI1, FLII, FLNA, FLOT1, FOXC1, FOXK1, FOXK2, FOXP1, FOXP4, FRAT2, FRMD4A, FTSJ3, FUBP3, FUS, FYN, FZR1, G3BP1, G3BP2, G6PD, GALC, GALE, GAPDHS, GAS2L3, GATA4, GATAD2A, GATAD2B, GBE1, GCN1, GDI1, GDI2, GFUS, GGH, GID8, GJA1, GLI3, GLIPR1, GLIS3, GLOD4, GLRX, GLYR1, GNAI2, GNAI3, GNAZ, GNL3, GNPTAB, GPC4, GPI, GPN1, GPS1, GPS2, GRSF1, GSE1, GSTP1, GTF2I, GTF3C1, GTF3C5, GTPBP4, H1-10, H2AC7, HADHA, HAL, HARS1, HBA1, HDAC1, HDAC2, HDAC3, HEATR1, HELZ, HELZ2, HIBCH, HIP1R, HIVEP1, HJURP, HK1, HMG20A, HMOX1, HNF1B, HNRNPA0, HNRNPA2B1, HNRNPA3, HNRNPC, HNRNPF, HNRNPH2, HNRNPK, HNRNPL, HNRNPM, HNRNPR, HNRNPU, HNRNPUL2, HOMEZ, HOXA5, HOXB9, HPRT1, HPX, HSD17B10, HSD17B12, HSP90AA1, HSP90AB1, HSPA9, HSPB1, HSPD1, HSPE1, IDE, IDH1, IGF2BP1, IGF2BP2, IL1RN, IL36G, ILF2, ILF3, ILK, IMP3, IMPA2, IMPDH2, ING1, INTS1, INTS11, INTS14, INTS2, INTS3, INTS7, INTS9, IPO4, IPO5, IPO7, IQCE, IQGAP1, IQGAP3, IRF2BP1, IRF2BP2, ISL2, ITCH, ITGB4, ITIH1, ITIH4, ITPR2, ITPRID2, JCHAIN, JMJD1C, JPH2, JUN, JUND, KARS1, KCMF1, KCNH8, KCTD1, KCTD15, KCTD21, KCTD5, KDM1A, KDM2B, KDM6A, KHDRBS1, KIAA1217, KIAA1671, KIDINS220, KIF14, KIF23, KIF2A, KLHL22, KMT2A, KMT2C, KMT2D, KNL1, KNSTRN, KPNA4, KRI1, KRR1, KRT13, KRT5, KRT8, KSR2, L3MBTL3, LACTB, LAMA3, LAMP2, LARP1, LARP7, LARS1, LAS1L, LBP, LCP1, LDB1, LDHA, LDHB, LEMD2, LEO1, LGALS1, LGALS3BP, LGALSL, LHX9, LIG3, LIMA1, LIN54, LIN9, LMNB1, LMNB2, LONP1, LOX, LOXL1, LRRC17, LSAMP, LSM12, LSM14A, LSM14B, LSM2, LSM3, LSM4, LSM6, LSM8, LTV1, LUM, LUZP1, LYAR, LZTS1, LZTS2, MAB21L4, MACF1, MACO1, MACROH2A1, MAEA, MAGEC1, MAGEC2, MAGED1, MAGED2, MAML1, MAP1A, MAP1B, MAP3K13, MAPK3, MARF1, MARK1, MARK2, MARK3, MAST2, MATR3, MBD2, MBD3, MDH1, MDH2, MDN1, MECOM, MECP2, MED1, MED13L, MED22, MEF2A, MEF2C, MEF2D, MEIS2, MEPCE, MEST, MEX3C, MEX3D, MFAP1, MFAP4, MFGE8, MIDEAS, MIER1, MITD1, MITF, MKLN1, MLF2, MLLT1, MMS19, MNX1, MOGS, MRPL1, MRPL11, MRPL12, MRPL15, MRPL19, MRPL2, MRPL23, MRPL24, MRPL28, MRPL39, MRPL4, MRPL41, MRPL49, MRPL54, MRPL9, MRPS12, MRPS16, MRPS18B, MRPS2, MRPS22, MRPS23, MRPS26, MRPS27, MRPS28, MRPS31, MRPS34, MRPS35, MRPS5, MRPS7, MRPS9, MRTO4, MSANTD4, MSI2, MSL1, MSL3, MSMO1, MSN, MTA1, MTA2, MTA3, MTAP, MTCL2, MTPAP, MTREX, MTX2, MYBL2, MYEF2, MYH14, MYL6B, MYO1B, MYO1C, MYO1E, MYO9A, MYO9B, NAGK, NANOG, NAP1L1, NAP1L4, NAPA, NAT10, NAV2, NAV3, NCAPD2, NCBP2, NCCRP1, NCOA2, NCOA3, NCOA6, NCOR1, NCOR2, NDUFS3, NEU2, NF2, NFIA, NFIB, NFIC, NFIX, NHP2, NIN, NIP7, NIPBL, NKRF, NMNAT1, NOC3L, NOC4L, NOL11, NOL9, NOM1, NOP16, NOP2, NOP53, NOP56, NOP58, NOS1, NPEPPS, NPM1, NQO1, NR2C1, NR2C2, NRDC, NSD1, NSF, NT5C3A, NT5E, NUB1, NUBP2, NUCLEOLIN, NUDT16L1, NUFIP2, NUMB, NUP214, NUP93, NUSAP1, OASL, OLA1, OSBPL11, OTUD7B, OXCT1, OXSM, P4HA1, P4HA2, P4HB, PABPC4, PABPC4L, PABPN1, PAF1, PAK1, PAK2, PARK7, PARL, PARP1, PARP4, PARVA, PATZ1, PAX6, PAXIP1, PBRM1, PBX2, PBX4, PCGF1, PCMT1, PCNT, PCNX3, PDCD11, PDE4D, PDIA3, PDLIM1, PEBP1, PELP1, PES1, PFKFB1, PFKL, PFKP, PGAP3, PGD, PGK1, PGLS, PGM2, PHAX, PHC2, PHC3, PHF10, PHF20L1, PHGDH, PI4KA, PIAS1, PICALM, PITX1, PKP3, PKP4, PLCD1, PLCH1, PLEKHG3, PLEKHH3, PLP2, PLPBP, PLS1, PLS3, PMVK, PNO1, PNP, POF1B, POGZ, POLDIP2, POLDIP3, POLM, POLR2C, POP1, POU2F1, POU5F1, PPAN, PPFIBP2, PPIA, PPIAL4A, PPIH, PPL, PPP1R12A, PPP1R12C, PPP1R13L, PPP1R9B, PPP2R5C, PPP2R5D, PPP6R1, PPT1, PRDX1, PRDX2, PRDX6, PREP, PRICKLE2, PRKAR1A, PRKAR2B, PRKCD, PRKRA, PROSER1, PRPF19, PRPF4, PRPF8, PRR11, PRR12, PRR14, PRRC1, PRRC2B, PRSS12, PRSS23, PRTFDC1, PSIP1, PSMA1, PSMA4, PSMA5, PSMA6, PSMA7, PSMA8, PSMB1, PSMB3, PSMB4, PSMC2, PSMC3, PSMC5, PSMC6, PSMD11, PSMD12, PSMD2, PSMD3, PSMD7, PTBP1, PTBP2, PTBP3, PTCD1, PTCD3, PUF60, PUM3, PWP1, PYGO2, PYM1, QDPR, QKI, QSER1, QSOX1, RAB10, RAB11A, RAB1A, RAB25, RAB27B, RAB39A, RAB5A, RAB6A, RAB7A, RAB8A, RAC1, RACK1, RAD21, RAD23B, RAE1, RAI14, RALY, RAN, RANBP10, RANBP9, RANGAP1, RARS1, RBBP4, RBBP5, RBBP7, RBFOX1, RBFOX2, RBM14, RBM15, RBM28, RBM34, RBM4, RBM5, RBM7, RBM8A, RBMS1, RBMS2, RBP1, RBX1, RCOR1, RCOR3, REXO4, RFC1, RFC2, RFC4, RFC5, RFX1, RFX3, RGS17, RHOA, RHOT1, RLF, RMND5A, RMND5B, RNF2, RNGTT, RNH1, RPA1, RPA2, RPA3, RPL11, RPL12, RPL13A, RPL15, RPL18, RPL18A, RPL19, RPL24, RPL26, RPL27, RPL27A, RPL3, RPL30, RPL34, RPL35A, RPL36, RPL39, RPL4, RPL5, RPL6, RPL7L1, RPL8, RPN1, RPP30, RPS11, RPS12, RPS13, RPS14, RPS15, RPS15A, RPS16, RPS17, RPS19, RPS20, RPS21, RPS27A, RPS3, RPS3A, RPS4X, RPS4Y1, RPS6, RPSA, RRP1, RRP12, RRP15, RRP1B, RRP9, RSL1D1, RSPH10B, RSPO2, RTCB, RTN4, RUNX1, RUNX2, RUVBL1, RUVBL2, RYR1, S100A16, SALL1, SALL2, SALL3, SAMD4B, SAP130, SART3, SATB1, SATB2, SCD5, SCEL, SCFD1, SCRN2, SCYL2, SDAD1, SDCBP, SEC16A, SEC23A, SEMA3B, SEMA3C, SEMG1, SEMG2, SENP3, SEPHS1, SEPSECS, SEPTIN7, SEPTIN8, SERBP1, SERPINA1, SERPINA12, SERPINB1, SERPINB12, SERPINB13, SERPINB2, SERPINB5, SERPINB7, SERPINB8, SERPINC1, SERPINE1, SERPINF1, SET, SETD2, SETD7, SFN, SGO2, SH3BGRL2, SHCBP1, SHFL, SHISA6, SIN3A, SIN3B, SIPA1L1, SIPA1L2, SIPA1L3, SIX4, SLAIN2, SLC25A1, SLC25A10, SLC25A11, SLC25A12, SLC25A5, SLC25A6, SLC2A1, SLC45A2, SLFN11, SLFN5, SLTM, SMARCA2, SMARCA4, SMARCA5, SMARCB1, SMARCC1, SMARCC2, SMARCD1, SMARCD2, SMARCE1, SMC1A, SMC2, SMC3, SMCHD1, SMG6, SNAP23, SNRPA1, SNRPB, SNRPB2, SNRPD2, SNX18, SOX1, SOX14, SOX2, SOX21, SOX3, SOX5, SOX6, SOX8, SP2, SPATS2, SPATS2L, SPECC1L, SPEN, SPINK5, SPTB, SPTBN1, SPTBN2, SQSTM1, SRP14, SRP54, SRP68, SRP72, SRPK1, SRPK2, SRSF4, SRSF9, SS18, SSB, SSBP1, SSBP3, SSRP1, SSX2IP, ST7, ST7L, STAG2, STAU1, STAU2, STIP1, STOM, STRAP, STT3B, SUGP2, SUMO1, SUMO2, SUN2, SUPT16H, SUPT5H, SUPV3L1, TACSTD2, TAF15, TAF2, TAF6L, TAGLN2, TALDO1, TARBP2, TARDBP, TBL1X, TBL1XR1, TBL2, TBL3, TBX2, TBX3, TCF12, TCF20, TCF3, TCF7L2, TCP1, TEAD1, TECR, TEKT1, TENT2, TET2, TEX10, TF, TFAM, TFAP2A, TFAP4, TFE3, TFIP11, TGFB1, TGM5, THBS1, THRAP3, TIA1, TIAL1, TKT, TLE1, TLE3, TLE5, TMED10, TMEM109, TMOD3, TMPO, TNPO1, TNPO3, TNRC18, TNRC6A, TNS4, TOLLIP, TOM1, TOP1, TOR4A, TP63, TP73, TPI1, TPMT, TPT1, TRA2B, TRAP1, TRERF1, TREX2, TRIM24, TRIM26, TRIM29, TRIM33, TRIM56, TRIOBP, TRIP12, TRMT1L, TRMT61A, TRPS1, TSHZ3, TSLIG3A, TSPYL1, TTC3, TTR, TUBA1A, TUBA1B, TUBA4A, TUBB2A, TUBB3, TUBB8, TUBG1, TUT1, TUT7, TWIST1, TYMP, UBA1, UBE2M, UBE2V1, UBR4, UBR5, UBTF, UBXN7, UCHL3, UGP2, ULBP3, UPF1, UPF3B, USP15, USP24, USP34, USP44, USP7, USP9X, UTP14A, UTP15, UTP18, UTP3, UTP6, VAPB, VAT1, VPS33A, VPS35, VRK3, WDR1, WDR26, WDR27, WDR3, WDR36, WDR46, WDR5, WDR82, WIZ, WRN, WWP2, XPNPEP3, XPO1, XPO5, XRCC1, XRCC5, XRCC6, XRN1, YAP1, YBX1, YES1, YJU2B, YLPM1, YOD1, YPEL5, YTHDC2, YTHDF1, YTHDF2, YWHAE, YWHAG, YWHAZ, YY1, ZBTB10, ZBTB5, ZBTB7A, ZC2HC1A, ZCCHC24, ZCCHC8, ZCCHC9, ZDBF2, ZEB1, ZEB2, ZFHX3, ZFHX4, ZFR, ZMIZ2, ZMYM2, ZMYND8, ZNF148, ZNF169, ZNF185, ZNF24, ZNF267, ZNF281, ZNF292, ZNF362, ZNF384, ZNF462, ZNF512, ZNF536, ZNF608, ZNF609, ZNF638, ZNF644, ZNF687, ZNF71, ZNF787

Column: 427_2023_709_MOESM5_ESM.xlsx-SOX2_partners-SOX2_TF_partners
Genes (152): ADNP, AHDC1, AKAP8L, ALX4, ARID2, ARID3A, ARID3B, ARID5B, ARNT, ATF4, ATF6, BACH1, BAZ2B, BPTF, CBX2, CDX1, CEBPB, CEBPD, CIC, CLOCK, CTCF, CUX1, DACH1, DNTTIP1, DPF1, ELF2, ETV3, ETV6, FLI1, FOXC1, FOXK1, FOXK2, FOXP1, FOXP4, GATA4, GATAD2A, GATAD2B, GLI3, GLIS3, GLYR1, GTF2I, HIVEP1, HMG20A, HNF1B, HOMEZ, HOXA5, HOXB9, ISL2, JUN, JUND, KCMF1, KDM2B, KMT2A, L3MBTL3, LHX9, LIN54, MBD2, MBD3, MECOM, MECP2, MEF2A, MEF2C, MEF2D, MEIS2, MITF, MNX1, MSANTD4, MYBL2, NANOG, NCOA2, NCOA3, NFIA, NFIB, NFIC, NFIX, NKRF, NR2C1, NR2C2, PATZ1, PAX6, PBX2, PBX4, PITX1, POU2F1, POU5F1, PRR12, REXO4, RFX1, RFX3, RLF, RUNX1, RUNX2, SALL1, SALL2, SALL3, SATB1, SATB2, SIX4, SOX1, SOX14, SOX2, SOX21, SOX3, SOX5, SOX6, SOX8, SP2, SPEN, TBX2, TBX3, TCF12, TCF20, TCF3, TCF7L2, TEAD1, TET2, TFAP2A, TFAP4, TFE3, TP63, TP73, TRERF1, TRPS1, TSHZ3, TWIST1, WIZ, YBX1, YY1, ZBTB10, ZBTB5, ZBTB7A, ZEB1, ZEB2, ZFHX3, ZFHX4, ZNF148, ZNF169, ZNF24, ZNF267, ZNF281, ZNF292, ZNF362, ZNF384, ZNF462, ZNF512, ZNF536, ZNF608, ZNF609, ZNF644, ZNF687, ZNF71, ZNF787

Column: 427_2023_709_MOESM5_ESM.xlsx-SOX2_partners-SOX2_TF_partners_belonging_to_the_list_of_53_candidate_TFs_list_1
Genes (7): ARID3B, CBX2, ELF2, MBD2, MITF, SOX2, SOX6

Column: 427_2023_709_MOESM5_ESM.xlsx-SOX2_partners-SOX2_TF_partners_belonging_to_the_list_of_66_candidate_TFs_list_2
Genes (21): ARNT, CEBPD, CTBP1, CTBP2, CTCF, CTNNB1, FLI1, KDM2B, LUZP1, MBD3, MITF, POU5F1, RUNX2, SMARCA4, SMARCD1, SOX2, TBX3, TCF3, TP63, UBTF, YAP1

Column: 427_2023_709_MOESM5_ESM.xlsx-MITF_partners-MITF_known_protein_partners_according_to_BioGrid
Genes (44): ADRB2, APP, CDK2, CLK4, EBP, ELAVL1, EP300, EPAS1, ERG, FBXO7, FHL2, FOS, H4C1, HINT1, HK3, KLHL20, LEF1, MARK3, PATZ1, PAX6, PIAS1, PIAS2, PIAS3, PML, PSMD14, RBM6, SOX2, SP7, SPI1, SQSTM1, STUB1, SUMO1, TFE3, TFEB, TFEC, TRIM25, UBE2I, UCHL1, USP13, VIRMA, XPO1, YWHAB, YWHAG, YWHAH

Column: 427_2023_709_MOESM5_ESM.xlsx-MITF_partners-MITF_TF_partners
Genes (12): EPAS1, ERG, FOS, LEF1, PATZ1, PAX6, SOX2, SP7, SPI1, TFE3, TFEB, TFEC

Column: 427_2023_709_MOESM5_ESM.xlsx-KLF4_partners-KLF4_known_protein_partners_according_to_BioGrid
Genes (147): APP, AR, ARID1A, ARID1B, ATAD3A, ATXN3, AURKA, BAALC, BCL7A, BCL9, CDH1, CREBBP, CTBP1, CTBP2, CUL1, CUL2, CUX1, DAP3, DDX1, DDX50, DHX30, DPF1, DPF2, DVL3, ELK1, ELOB, EP300, ESR1, FAU, FBXO22, FBXO32, FBXO7, GYS1, H4C1, HDAC1, HDAC2, HDAC5, HDAC7, HGS, HIVEP1, HNRNPUL1, HSF2BP, HUWE1, IGF2BP1, IGF2BP2, IGF2BP3, ILF2, KAT5, KDM2B, KDM6A, KLF6, KMT2C, KMT2D, LARP1, MOV10, MRPL15, MRPL39, MRPL4, MRPS11, MRPS14, MRPS15, MRPS16, MRPS17, MRPS18B, MRPS2, MRPS22, MRPS23, MRPS24, MRPS25, MRPS26, MRPS27, MRPS28, MRPS31, MRPS34, MRPS35, MRPS5, MRPS7, MRPS9, MYO15B, NCOA3, NFIA, NOP2, NOP56, PABPC1, PABPC4, PAX9, PAXIP1, PDCD11, PLK1, PPARG, PRKCD, PTCD3, RCOR1, RELA, RPL10A, RPL14, RPL18A, RPL19, RPL24, RPL26, RPL27A, RPL35, RPL36A, RPS10, RPS11, RPS13, RPS15, RPS19, RPS24, RPS25, RPS29, RPS3A, RPS5, RPS8, RRP12, RRP1B, RSL1D1, RTCB, SETD7, SKP1, SMARCA2, SMARCA4, SMARCD2, SP1, SSB, SSBP1, STAU1, TLE1, TLE5, TRAF6, UPF1, USP10, USP11, USP17L2, USP4, USP5, USP6, USP7, USP9X, VHL, ZC3HAV1, ZEB2, ZFR, ZNF281, ZNF326, ZNF516, ZNF750

Column: 427_2023_709_MOESM5_ESM.xlsx-KLF4_partners-KLF4_TF_partners
Genes (19): AR, CUX1, DPF1, ELK1, ESR1, HIVEP1, KDM2B, KLF6, NCOA3, NFIA, PAX9, PPARG, RELA, SP1, ZEB2, ZNF281, ZNF326, ZNF516, ZNF750

Column: 427_2023_709_MOESM5_ESM.xlsx-NR3C1_partners-NR3C1_known_protein_partners_according_to_BioGrid
Genes (921): AAAS, AAMP, AASS, AATF, ABCA4, ABCC1, ABCC3, ABCC6, ABCE1, ABTB3, ACACB, ACAD11, ACADSB, ACADVL, ACOT8, ACSL1, ACSL3, ACSL4, ACSS3, ACTG1, ADA, ADAM30, ADAMTS6, ADCK2, ADCY2, AGK, AHNAK2, AIMP1, AKR7A2, ALDH18A1, ALDH1B1, ALG11, ALX1, AMPD1, ANKFY1, ANKRD17, ANKRD36B, ANKRD52, ANLN, ANXA6, AP1B1, AP3B1, AP3M1, APBB1, APMAP, APOA1, APOL3, APOL6, ARF6, ARHGAP26, ARHGAP32, ARHGAP45, ARHGEF2, ARID1A, ARID1B, ARID2, ARID3B, ARID4B, ARID5B, ARL8A, ARPC5, ARRB1, ARVCF, ASH2L, ASXL3, ATAD3A, ATAD3B, ATAD5, ATF3, ATG14, ATG16L1, ATP13A4, ATP1A1, ATP2B1, ATP2B3, ATP5F1A, ATP5F1B, ATP5F1D, ATP5MF, ATP5PD, ATXN7, AUP1, AXL, AZIN2, BABAM2, BAG1, BAG2, BAP1, BARD1, BBS7, BCAM, BCL2, BCL9, BCOR, BCORL1, BMAL1, BNIP3, BRCC3, BSG, BSN, BUD31, C17orf75, C1GALT1C1, C1orf94, C3, C5, CADM1, CALML5, CALR, CALU, CAMK2B, CAMK2D, CAMK2G, CANX, CASP8AP2, CASZ1, CAVIN2, CBL, CCDC102B, CCDC47, CCDC59, CCDC6, CCDC85A, CCT8L2, CD2AP, CD3G, CD4, CDH17, CDIPT, CDK5RAP2, CDS2, CDY1, CEBPA, CEBPB, CENPB, CENPV, CEP295, CEP350, CEP43, CEP72, CERK, CFAP263, CHCHD3, CHD2, CHD6, CHD7, CIC, CKAP4, CLPTM1L, CLTA, CLTB, CMSS1, CNBP, CNIH4, CNKSR1, CNOT1, CNOT8, COLGALT2, COPS6, COQ8A, COX5A, COX5B, CPAP, CPVL, CREB1, CREBBP, CRYL1, CSMD2, CSNK2A2, CSPP1, CSRP2, CTNNAL1, CTNNB1, CTNND2, CTSB, CUL3, CUX1, CYB5B, CYFIP1, CYP51A1, DAP3, DAPK1, DAXX, DBT, DCAF12L2, DCAF6, DCD, DCN, DCPH1, DCUN1D4, DDHD1, DDOST, DDX19A, DDX19B, DDX27, DDX47, DDX51, DDX54, DERL1, DERL2, DHCR7, DHX40, DLAT, DLGAP5, DLST, DNAAF1, DNAH11, DNAH12, DNAH2, DNAH7, DNAJA2, DNAJB11, DNAJC7, DNM2, DNMT3L, DOCK3, DPF2, DPY30, DRP2, DSG4, DSN1, DSP, DTD1, DYDC1, DYNC2H1, DYNLT1, ECD, EEF1AKMT2, EEF1G, EFHC2, EGFR, EHBP1L1, EHMT1, ELAVL1, ELAVL2, ELOA2, ELOVL5, ELP1, ENTR1, EP300, EPAS1, EPB41L1, EPHX1, ERCC6L, ESF1, ETFA, ETS2, EXD3, EXOC6, FAF2, FAM149A, FAM161B, FARSB, FASTKD4, FAT4, FBF1, FBRS, FBRSL1, FBXW7, FDFT1, FECH, FER1L5, FER1L6, FGD5, FHIP2B, FKBP4, FKBP5, FLCN, FLOT2, FMR1, FNBP1, FNIP1, FNIP2, FOXJ2, FOXJ3, FOXL1, FTH1, FXR2, FYN, G3BP2, GADD45GIP1, GALNT3, GAPVD1, GAR1, GAS2L3, GATAD2A, GCC2, GDI1, GFPT1, GFPT2, GGNBP2, GLS, GNB1, GNB2, GOLGA6L2, GPATCH11, GPHRB, GPKOW, GRIP1, GRPEL2, GSE1, GTF2H3, GTF3C5, GYS1, H2AC14, H3C1, H4C1, HADHA, HADHB, HBB, HBEGF, HDAC1, HDAC2, HDAC6, HECTD3, HELLS, HERC6, HFE, HFM1, HIGD1A, HIVEP1, HM13, HMGB1, HMGB2, HMOX2, HNRNPA1, HNRNPCL2, HNRNPD, HNRNPDL, HNRNPH3, HNRNPR, HNRNPU, HOMER3, HORMAD1, HOXB1, HSD17B4, HSDL2, HSP90AA1, HSP90AB1, HSP90B1, HSPA12B, HSPA1A, HSPA4, HSPA5, HSPA8, HSPA9, HSPD1, HUS1, HYOU1, ICAM1, IDE, IDH3B, IDI1, IFI35, IFIT1, IGSF3, IGSF5, IL17RA, IL17RD, IL1RAPL1, IL22, IMP3, INTS13, INTS3, IPO7, IPO9, IRAK3, IRF2BP1, IRF2BP2, IRS2, ITGA3, ITGA5, ITPA, ITPKB, ITPR3, ITSN2, JAGN1, JCAD, JMJD1C, JUN, KARS1, KAT5, KCNMB2, KDM1A, KDM2B, KDM3B, KDM5A, KDM6A, KIF16B, KIF7, KLHL3, KMT2D, KNL1, KPNA1, KRTCAP3, KTN1, LAMC1, LANCL1, LARP7, LCK, LIG3, LIN7C, LMOD1, LMOD2, LOC102724159, LPCAT1, LPO, LPXN, LRIF1, LRPPRC, LRR1, LRRC10, LRRC37A3, LRRC41, LRRC70, LSS, LTV1, LZTS1, MACROH2A2, MAFF, MAGEA11, MAML1, MAML3, MANBAL, MAP2K2, MAP7D3, MBOAT1, MBOAT7, MC3R, MCF2L, MCM5, MCRIP1, MCRS1, MDM2, MDN1, MED1, MED14, MED15, MED17, MED20, MED22, MED25, MED8, MEGF8, MEPE, MIB1, MLEC, MORC4, MPDU1, MPHOSPH10, MRPL10, MRPL12, MRPL23, MRPL28, MRPL37, MRPL41, MRPS14, MRPS2, MRPS24, MRPS25, MRPS27, MRPS35, MRPS7, MRPS9, MRRF, MSX2, MTA2, MTCL1, MUC16, MXRA5, MYBL2, MYEF2, MYH2, MYO1D, MYO6, MYO7A, NAA40, NACC1, NAP1L3, NARS2, NBEA, NBN, NBPF15, NCAPD3, NCLN, NCOA1, NCOA2, NCOA3, NCOA4, NCOA6, NCOR1, NCOR2, NDUFA9, NDUFS1, NDUFS2, NDUFV2, NEB, NEDD4L, NEK4, NF1, NFATC1, NFIA, NFIB, NFKB1, NFKB2, NFKBIB, NFYB, NGDN, NHP2, NIPBL, NOB1, NOL6, NOL7, NOMO3, NONO, NOSIP, NR0B1, NR0B2, NR1H3, NR2E3, NR2F2, NR2F6, NR3C1, NR3C2, NR4A1, NR4A3, NRIP1, NRROS, NSA2, NSDHL, NTPCR, NUBP2, NUCLEOLIN, NUP188, NUP210, NUP54, NYAP2, ONECUT1, OR2T1, OR52P1, ORC3, ORC6, OSBP, OSGEP, OTOP1, OTUD4, P4HA1, PARD6G, PARP1, PARP4, PAXIP1, PBRM1, PBX1, PCK2, PCYOX1, PDCD6, PDCD6IP, PDCD7, PDE6A, PDHA1, PDHB, PDHX, PDIA6, PDP1, PELP1, PEX14, PFDN1, PFDN6, PHACTR3, PHF12, PHF5A, PHF6, PHGDH, PHLDB1, PI4KB, PIAS1, PIAS2, PIGK, PIGT, PIGU, PIRT, PITPNM3, PLCB1, PLEKHA4, PLEKHH1, PLIN2, PLVAP, PML, POGZ, POLE, POLR1D, POLR1E, POM121C, PON2, POR, POT1, POTEJ, POU1F1, POU2F1, POU2F2, PPAN, PPARG, PPARGC1A, PPFIA3, PPID, PPM1F, PPP2R2B, PPP2R3C, PPP4R4, PPP5C, PPT1, PRDM5, PRDX3, PRDX5, PRELP, PREPL, PREX1, PRH1, PRICKLE1, PRKDC, PRP4K, PRRC2B, PSMC3IP, PTER, PTGES3, PTH2R, PTMS, PTPN9, PTPRN2, PWP1, PYCR1, PYCR2, RAB10, RAB11A, RAB11FIP5, RAB1B, RAB21, RAB3GAP1, RAB4A, RAB6A, RAB8A, RABEP2, RABL3, RACK1, RAD51AP2, RAD54L2, RAD9A, RAF1, RAI1, RAN, RANBP9, RASA2, RASAL2, RAVER1, RBFOX2, RBM11, RBM14, RBM22, RBM34, RBM4, RBM8A, RCOR1, RCOR3, RELA, REV3L, RFC1, RFPL2, RFX1, RGPD1, RHEB, RHOA, RHOB, RHOT2, RIPPLY3, RNF123, RNF2, RNF6, ROBO4, RPL36AL, RPL37, RPN1, RPN2, RPRD1B, RPS19BP1, RPS26, RPS6KA5, RRP7A, RRP8, RSF1, RTN4, RXRB, RYR1, RYR2, S100A8, S100A9, SALL1, SAR1A, SATB2, SBSN, SCFD2, SDF2L1, SEC11A, SEC23IP, SEC31B, SEC63, SENP3, SERPINB1, SERPINB5, SERPINH1, SET, SF3A1, SFN, SFPQ, SFTPA2, SGTA, SHKBP1, SIK3, SINHCAF, SLC16A1, SLC1A3, SLC22A16, SLC25A34, SLC38A1, SLC38A2, SLC3A2, SLFN11, SLU7, SMAD3, SMARCA2, SMARCA4, SMARCAL1, SMARCB1, SMARCC1, SMARCC2, SMARCD1, SMARCE1, SMC1A, SMCHD1, SMCR8, SMG1, SMOC2, SNTB2, SOAT1, SP1, SPCS3, SPEN, SPIN2A, SRA1, SRC, SRP68, SRSF1, SRSF9, SS18, SS18L1, SSBP1, SSR1, STAG2, STAT3, STAT5B, STK31, STRBP, STRN3, STUB1, STXBP1, SUGP1, SUMO1, SUPT7L, SURF4, SVIL, SYNE2, SYPL1, TAB2, TADA2A, TAF2, TANC2, TARBP1, TBC1D25, TBC1D32, TBL2, TBL3, TBP, TBPL1, TBX4, TCAF2, TCF20, TCF7, TDG, TEAD2, TEFM, TES, TF, TFAP2A, TFE3, TFPI2, TFRC, TGFB1I1, THAP2, THBS1, TIGD5, TLE3, TM9SF3, TMED2, TMED9, TMEM156, TMEM165, TMEM200A, TMEM214, TMF1, TMT1A, TMTC3, TNC, TNS4, TOP1, TOR1AIP2, TP53, TPK1, TRA2A, TRAF2, TRAP1, TRAPPC11, TRAPPC12, TRDN, TRIM24, TRIM28, TRIM64C, TRIM8, TRIP11, TRPC4AP, TRPS1, TSG101, TTBK2, TTC28, TTC5, TTLL9, TTN, TUBA1C, TUBB, TUBB4B, TUFM, TXN, TXN2, TXNDC5, UBA52, UBE2I, UBE2L3, UBE2N, UBE3A, UBP1, UBR1, UBR4, UHRF1, UNC5C, UQCRH, UQCRQ, URB2, USH1G, USP24, USP39, USP47, USP49, USP6, USP8, USP9X, UTP6, UTY, VAT1, VDAC1, VHL, VIL1, VIRMA, VKORC1, VPS13A, VPS33A, VTN, WASF1, WBP4, WDFY3, WDHD1, WDR17, WDR19, WDR64, WDR75, WDR86, WEE1, WTIP, XPC, XPNPEP3, YEATS2, YME1L1, YWHAH, YY2, ZBED3, ZBTB16, ZBTB20, ZBTB3, ZBTB9, ZDBF2, ZFAND4, ZFP82, ZFX, ZHX3, ZMPSTE24, ZMYM2, ZNF142, ZNF143, ZNF219, ZNF227, ZNF251, ZNF281, ZNF420, ZNF442, ZNF444, ZNF496, ZNF512, ZNF516, ZNF536, ZNF568, ZNF665, ZNF687, ZNF823, ZNFX1

Column: 427_2023_709_MOESM5_ESM.xlsx-NR3C1_partners-NR3C1_TF_partners
Genes (102): ALX1, ARID2, ARID3B, ARID5B, ATF3, BMAL1, CASZ1, CEBPA, CEBPB, CENPB, CHCHD3, CIC, CREB1, CUX1, EPAS1, ETS2, FOXJ2, FOXJ3, FOXL1, GATAD2A, HIVEP1, HOXB1, JUN, KDM2B, MAFF, MSX2, MYBL2, NCOA1, NCOA2, NCOA3, NFATC1, NFIA, NFIB, NFKB1, NFKB2, NFYB, NR0B1, NR1H3, NR2E3, NR2F2, NR2F6, NR3C1, NR3C2, NR4A1, NR4A3, ONECUT1, PBX1, POU1F1, POU2F1, POU2F2, PPARG, PRDM5, RELA, RFX1, RXRB, SALL1, SATB2, SMAD3, SP1, SPEN, STAT3, STAT5B, TBP, TBPL1, TBX4, TCF20, TCF7, TEAD2, TFAP2A, TFE3, THAP2, TIGD5, TMF1, TP53, TRPS1, UBP1, YY2, ZBED3, ZBTB16, ZBTB20, ZBTB3, ZBTB9, ZFP82, ZFX, ZHX3, ZNF142, ZNF143, ZNF219, ZNF227, ZNF251, ZNF281, ZNF420, ZNF442, ZNF444, ZNF496, ZNF512, ZNF516, ZNF536, ZNF568, ZNF665, ZNF687, ZNF823

Column: 427_2023_709_MOESM5_ESM.xlsx-NR3C1_partners-NR3C1_TF_partners_belonging_to_the_list_of_53_TFs_list_1
Genes (6): ARID3B, FOXJ3, NR2F2, NR3C1, NR3C2, ZNF516

Column: 427_2023_709_MOESM5_ESM.xlsx-NR3C1_partners-NR3C1_TF_partners_belonging_to_the_list_of_66_candidate_TFs_list_2
Genes (8): CEBPA, KDM2B, NFKB1, NR3C1, NR3C2, SMAD3, STAT3, TP53

Column: 427_2023_709_MOESM5_ESM.xlsx-NR3C2_partners-NR3C2_known_protein_partners_according_to_BioGrid
Genes (33): ACSL1, AIP, CAND1, CARNMT1, CASP8AP2, CAV1, CREBBP, DAXX, DNAJC7, EGLN3, EP300, FAF1, FKBP4, FKBP5, HSP90AA1, KAT2B, NCOA1, NR3C1, NRIP1, PPID, PPP1CA, PPP5C, PROX1, PSMC5, PTGES3, RABAC1, RXRA, STUB1, SUMO1, TP53, TRIM24, UBE2I, VIRMA

Column: 427_2023_709_MOESM5_ESM.xlsx-NR3C2_partners-NR3C2_TF_partners
Genes (5): NCOA1, NR3C1, PROX1, RXRA, TP53
